Paper: PMC10057971
Gene lists read by software from the paper's tables and supplementary files (Rummagene). Names were converted to human gene symbols, whatever the organism studied; row order is not kept.

Column: viruses-15-00669.nxml--Calf
Caption: titers after the onset of the disease in these 16 calves is summarized in **Table 5**  Summary of the status of pathogen detection by multiplex real-time RT-PCR before and after the onset of the disease and a significant increase in antibody titers after onset by virus neutralization test in 16 calves with respiratory disease among 63 clinically healthy calvesBefore OnsetB1B2B3B7B8B9D4D5D6D7D8D9F4F5F6G6
Genes (10): ACKR2 ATP5PF CD80 CENPX CLIC1 F5 MAB21L3 NDUFA2 PLEKHM1 UBA7
